Paper: PMC4726335
Gene lists read by software from the paper's tables and supplementary files (Rummagene). Names were converted to human gene symbols, whatever the organism studied; row order is not kept.

Column: srep19694.nxml--Gene
Caption: protein L19 (RPL19) mRNA expression58. The sequences of the primers used are listed in **table 1**  Primer sequencesChol25OHaseCYP3A11CYP7A1CYP7B1CYP27A1CYP39A1CYP46A1CYP8B1F4/80GFAPIL-6RPL 19Serpina3nSULT2B1bTLR4
Genes (9): IL6, TLR4, CYP46A1, CYP7A1, CYP27A1, CYP39A1, CYP7B1, GFAP, CYP8B1
